Source: Rummagene, which extracts columns of genes from supplementary tables. Genes are given as human symbols even where the study used another organism, and not in the table's order.

Genes (21): SOAT2, SC5D, CYP7B1, CYP39A1, CYP3A5, HSD11B1, HSD3B7, CEL, CYP8B1, CH25H, SOAT1, CYP7A1, CYP46A1, CYP51A1, SULT2A1, HSD17B7, CYP11A1, SULT2B1, CYP27A1, LCAT, CYP3A4
Column: MOL2-17-2074-s001.xlsx-Table_S1-Table_S1_Full_list_of_oxysterol-related_genes_studied_by_targeted_DNA_sequencing
Caption: data from targeted DNA sequencing (DNA‐seq) of a panel of 113 oxysterol‐related genes (Table **S1**)  Table S1. Full list of oxysterol‐related genes studied by targeted DNA sequencing. Table S2. Clinical characteristics of the patients. Table S3. multiMiR databases used in the study. Table S4. miRNA‐miRNA interactions with strong correlation (r ≥ 0.8) and FDR adj. p ≤ 0.05 in the original cohort, compared with values for the same interactions from validation analyses. Table S5. Largest miRNA‐miRNA correlation coefficient (Spearman) differences between patients separated by the molecular subtype, menopause status, and progesterone receptor status. Table S6. mRNA‐mRNA interactions with FDR adj. p ≤ 0.05 in the original cohort, compared with values for the same interactions from validation analyses (FDR adj. p ≤ 0.05). Table S7. Largest mRNA‐mRNA correlation coefficient (Spearman) differences between patients separated by the molecular subtype, menopause status, and progesterone receptor status. Table S8. mRNA‐miRNA interactions with FDR adj. p ≤ 0.05 in the original cohort, compared with values for the same interactions from validation analyses (FDR adj. p ≤ 0.05). Table S9. Largest mRNA‐miRNA correlation coefficient (Spearman) differences between patients separated by the molecular subtype, menopause status, and progesterone receptor status. Table S10. miRNAs whose expression above median associated with survival in the study cohort. Table S11. Cohorts considered for DIABLO modeling. Table S12. Minimal discriminatory mRNA‐miRNA signatures of the DIABLO models on the TCGA‐HS cohort  Click here for additional data file

Genes (36): ESR2, NCOA5, NCOA4, NFE2L1, PPARG, RORA, AHRR, ESR1, NR1H3, PPRC1, NR1H4, AHR, NR0B2, NR1H2, RORB, NCOA1, NCOR1, NCOA7, GPR17, NR0B1, GPR183, RXRA, PPARGC1B, PPARGC1A, RXRG, ARNT, NCOA3, RXRB, RORC, NCOR2, NRF1, NCOA2, NRIP1, NCOA6, NR1I2, SMO
Column: MOL2-17-2074-s001.xlsx-Table_S1-Unnamed_1

Genes (56): NPC2, OSBPL11, DHCR24, OSBP2, OSBPL5, HMGCS1, SULT1B1, ERLIN2, ABCA5, OSBPL7, ABCB1, HMGCS2, STARD5, EBP, ABCA7, OSBPL2, NPC1, ABCA6, ABCA4, UGT1A8, ABCA2, ABCG4, SREBF2, ABCA1, OSBPL3, ABCC1, OSBPL9, ABCG8, ABCA8, SCAP, LDLR, HMGCR, MBTPS2, ABCA3, MSMO1, STARD6, INSIG2, TM7SF2, STARD4, OSBPL8, MBTPS1, OSBPL1A, DHCR7, INSIG1, OSBP, ABCG2, SREBF1, ABCA10, ERLIN1, ABCA12, ABCG1, OSBPL6, OSBPL10, ABCA9, STAR, ABCG5
Column: MOL2-17-2074-s001.xlsx-Table_S1-Unnamed_2

Genes (62): ABCA8, HSD3B7, OSBPL6, NR1H2, CYP46A1, OSBPL1A, NR1H3, RORA, NCOR2, ESR1, MBTPS1, PPRC1, NR1I2, ERLIN2, DHCR7, NCOA6, OSBP, INSIG1, CYP3A5, NFE2L1, CH25H, DHCR24, ABCA7, MBTPS2, ABCB1, HMGCS1, ABCG8, LDLR, NRIP1, RXRA, SOAT1, ABCA1, SCAP, OSBPL11, ABCC1, NCOA4, NCOA2, AHR, NCOA3, OSBPL8, OSBPL10, NCOA1, HSD17B7, ESR2, LCAT, ABCA3, OSBPL7, ABCG1, NRF1, NCOA7, NPC1, OSBPL5, OSBPL3, ABCA6, NCOA5, ERLIN1, CYP51A1, ABCG2, NCOR1, ABCA5, CYP3A4, ABCA2
Column: MOL2-17-2074-s001.xlsx-Table_S6-Unnamed_1

Genes (72): HMGCR, ABCB1, NFE2L1, LDLR, ABCG2, CYP7B1, ABCA9, TM7SF2, OSBPL2, ERLIN2, OSBPL6, NCOA6, SULT1B1, NR1H2, OSBPL5, RORA, NRF1, NCOA5, CH25H, OSBPL7, MBTPS1, ESR1, DHCR7, PPARGC1A, ERLIN1, ABCA3, LCAT, STARD5, CYP3A4, NCOR2, NPC1, OSBPL8, GPR183, EBP, PPARGC1B, HSD17B7, OSBP, MBTPS2, DHCR24, RXRA, SOAT1, NCOA7, PPARG, SREBF1, SCAP, RORB, CYP46A1, OSBPL11, AHR, NCOA2, HSD3B7, ABCA6, NPC2, NRIP1, SMO, OSBPL1A, OSBPL3, NCOA1, RORC, NR1H3, SC5D, PPRC1, HMGCS1, ARNT, NCOA4, NCOR1, ESR2, SULT2B1, NCOA3, OSBPL10, OSBPL9, NR0B1
Column: MOL2-17-2074-s001.xlsx-Table_S6-Unnamed_9

Genes (72): HMGCS1, INSIG1, ABCA3, HSD3B7, CH25H, PPRC1, CYP8B1, EBP, ABCA6, PPARGC1B, NCOA1, LDLR, ESR2, NCOA7, CYP3A4, ABCA10, RXRA, ESR1, NRF1, ABCG1, HMGCR, GPR183, ABCB1, NCOR2, OSBPL1A, DHCR24, CYP39A1, LCAT, NPC2, NPC1, RORB, ABCA7, OSBPL11, HSD17B7, ABCA9, NR1H2, NRIP1, NCOA3, OSBPL2, ABCG5, ABCC1, ABCA2, CYP7A1, CYP51A1, OSBPL3, OSBPL7, OSBPL10, ERLIN1, MBTPS2, ABCA1, OSBP, OSBPL5, NFE2L1, CYP3A5, ARNT, NCOA6, ABCA4, ABCG2, NR1H3, RORA, CYP46A1, NCOA4, AHR, NCOA2, ABCG8, DHCR7, NCOA5, ABCA5, NCOR1, OSBPL6, OSBPL9, ERLIN2
Column: MOL2-17-2074-s001.xlsx-Table_S6-Unnamed_10

Genes (81): ABCA9, ABCG8, NFE2L1, NR1H3, OSBPL2, SULT2A1, NR1I2, HSD11B1, NCOR1, NRIP1, SREBF1, PPARGC1B, ERLIN1, ABCA2, NCOA3, INSIG1, RORA, CYP8B1, HSD17B7, LCAT, NCOA5, HMGCS1, NPC1, LDLR, MBTPS1, NRF1, NCOA4, SULT2B1, PPARG, OSBPL10, NCOA2, ARNT, HMGCR, TM7SF2, ESR2, AHRR, SC5D, OSBPL7, NR1H2, CYP51A1, INSIG2, SOAT1, STARD4, OSBPL3, ABCB1, SMO, GPR183, AHR, ABCA5, NCOA7, PPRC1, ABCC1, OSBPL6, OSBPL9, CYP3A5, CYP39A1, NCOA1, OSBP, PPARGC1A, EBP, MBTPS2, RORB, OSBPL11, RXRA, OSBP2, NCOR2, SULT1B1, DHCR7, OSBPL5, CYP46A1, SCAP, OSBPL8, ABCG2, ABCG1, OSBPL1A, NPC2, HSD3B7, NCOA6, NR1H4, ABCA7, ESR1
Column: MOL2-17-2074-s001.xlsx-Table_S6-Unnamed_18

Genes (83): HMGCR, DHCR7, ABCA8, LDLR, NFE2L1, ABCA3, ABCA1, RXRG, MBTPS1, OSBPL9, ABCB1, ABCG1, CH25H, OSBPL11, RXRA, ERLIN1, ERLIN2, OSBPL3, EBP, PPRC1, NCOR2, OSBPL7, ABCA9, OSBPL1A, ABCA5, ABCA2, NCOA2, GPR183, AHR, CYP3A5, ABCA12, NRIP1, CYP39A1, ABCA4, SC5D, OSBPL10, NR1H2, LCAT, NR1H4, NPC1, OSBPL5, NR1H3, NCOA6, MBTPS2, NRF1, ABCA7, CYP11A1, OSBPL8, INSIG1, ESR1, CYP51A1, ABCG8, CEL, CYP8B1, HSD3B7, ABCA6, ABCC1, NCOA7, NCOA1, CYP7B1, DHCR24, ABCG4, HMGCS1, CYP46A1, CYP3A4, NCOA5, RORB, NCOR1, ABCG5, ABCA10, ARNT, ABCG2, OSBPL2, HSD11B1, INSIG2, CYP7A1, NPC2, ESR2, NCOA4, OSBP, HSD17B7, NCOA3, NR0B1
Column: MOL2-17-2074-s001.xlsx-Table_S6-Unnamed_19

Genes (11): LDLR, EBP, DHCR7, CYP3A4, OSBP, SC5D, ABCA2, NCOA3, MBTPS1, NCOR1, PPARG
Column: MOL2-17-2074-s001.xlsx-Table_S7-Table_S7_The_largest_mRNA-mRNA_correlation_coefficient_Spearman_differences_between_patients_separated_by

Genes (14): NCOA1, OSBPL9, CYP27A1, NCOR2, SOAT1, NCOA5, ABCA8, ABCA9, ABCG8, HMGCS2, SULT2A1, MSMO1, EBP, SMO
Column: MOL2-17-2074-s001.xlsx-Table_S7-Unnamed_1

Genes (28): SREBF1, SULT2A1, TM7SF2, NR1H3, ABCA1, NRF1, GPR183, ARNT, RORA, OSBPL5, DHCR24, OSBPL11, OSBPL1A, CYP3A4, RXRA, OSBPL9, ABCA3, OSBP2, OSBPL6, ABCB1, HSD3B7, OSBPL7, ABCA9, NCOR2, NCOA6, LDLR, RXRB, NPC1
Column: MOL2-17-2074-s001.xlsx-Table_S9_1-Table_S9_1_The_largest_mRNA-miRNA_correlation_coefficient_Spearman_differences_between_patients_separated_by_the_intrinsic_subtype

Genes (34): ABCB1, NR1H3, PPARGC1A, CYP51A1, ERLIN1, DHCR24, NPC1, NCOA4, HMGCR, SC5D, NCOA3, HMGCS1, GPR183, ABCA5, LDLR, CH25H, ABCA3, CYP39A1, ABCA1, NRF1, RXRG, RXRA, CYP7B1, NCOA6, NCOR2, HSD3B7, ARNT, SCAP, ESR1, OSBPL1A, OSBPL10, OSBPL7, RORA, NCOA2
Column: MOL2-17-2074-s001.xlsx-Table_S9_1-Unnamed_8

Genes (16): HSD3B7, OSBP2, RXRA, CYP51A1, DHCR24, NCOA2, SCAP, ABCA1, ABCA8, NCOA1, ABCA2, OSBP, ABCA5, NRF1, NR1H3, OSBPL9
Column: MOL2-17-2074-s001.xlsx-Table_S9_2-Table_S9_2_The_largest_mRNA-miRNA_correlation_coefficient_Spearman_differences_between_patients_separated_by_the_menopause_status

Genes (35): ERLIN1, OSBPL11, ABCA12, MSMO1, OSBPL1A, LDLR, OSBPL3, RORC, OSBP2, NPC1, NCOA6, ABCA1, NCOR2, ERLIN2, DHCR24, NCOA1, NR1H2, RXRA, PPARGC1A, NCOA2, SREBF2, PPRC1, OSBPL10, RORA, ABCA7, NCOA7, ABCA3, NPC2, CYP27A1, NCOR1, DHCR7, SC5D, CYP39A1, NFE2L1, HMGCR
Column: MOL2-17-2074-s001.xlsx-Table_S9_3-Table_S9_2_The_largest_mRNA-miRNA_correlation_coefficient_Spearman_differences_between_patients_separated_by_the_progesterone_receptor_status

Genes (32): STARD4, LCAT, ABCG2, NCOR2, NCOA4, ABCG5, ABCA2, OSBP2, OSBPL1A, NR1H2, OSBPL11, NCOA3, ABCG1, HSD17B7, RXRB, NFE2L1, ERLIN2, SC5D, RXRA, CYP3A4, ABCA7, NPC1, NCOA6, PPARGC1A, CYP7B1, RORA, SREBF2, STAR, MSMO1, ABCA10, ABCG8, SULT2A1
Column: MOL2-17-2074-s001.xlsx-Table_S9_3-Unnamed_8

Genes (52): LCAT, GPR17, OSBPL1A, ERLIN2, ABCB1, AHR, CEL, CYP7A1, ABCA2, ABCA9, CYP46A1, HMGCS2, RORA, STARD5, NCOA1, MBTPS2, CYP39A1, PPARG, NCOA7, NPC2, ABCA6, ABCG2, ABCA8, DHCR7, ABCA5, HSD11B1, CYP8B1, OSBP2, OSBPL9, NR1H3, RXRB, ABCA1, ABCA10, OSBPL8, NRIP1, NCOA6, SULT1B1, CYP11A1, CYP7B1, CYP27A1, HSD3B7, STAR, SC5D, STARD6, CH25H, OSBPL3, NR0B2, EBP, GPR183, STARD4, INSIG1, SMO
Column: MOL2-17-2074-s001.xlsx-Table_S12-Unnamed_1

Genes (25): RXRB, CYP7B1, ABCA3, OSBP2, INSIG1, OSBPL11, ABCA2, SREBF2, PPARG, ABCG4, ABCG2, NCOA2, OSBPL8, ABCA7, ABCA6, RXRA, ERLIN1, NCOR2, SCAP, NRF1, HSD3B7, NCOA4, SULT1B1, SREBF1, OSBPL3
Column: MOL2-17-2074-s001.xlsx-Table_S12-Unnamed_3

Genes (42): ABCA9, NCOA1, AHR, OSBPL3, STARD4, ABCA8, OSBPL9, CYP7B1, CH25H, PPARG, ABCA7, NPC2, RXRB, SULT1B1, SC5D, OSBPL8, OSBP2, NR0B2, OSBPL2, RORB, ABCB1, CYP11A1, CYP27A1, SMO, HSD3B7, CYP8B1, CYP7A1, OSBPL1A, ABCA10, CEL, EBP, NR1H2, GPR17, ABCG2, HMGCS2, STAR, ABCA6, ABCA1, NRIP1, STARD5, RORA, DHCR7
Column: MOL2-17-2074-s001.xlsx-Table_S12-Unnamed_5

Genes (10): INSIG2, CYP7B1, OSBPL2, ABCA9, RORC, ESR1, ABCG1, ABCA6, ERLIN2, HMGCS2
Column: MOL2-17-2074-s001.xlsx-Table_S12-Unnamed_7

Genes (14): ABCA3, RORC, NCOA1, OSBPL2, EBP, OSBPL8, UGT1A8, AHR, ARNT, OSBPL9, ESR1, NCOR1, NRIP1, RXRB
Column: MOL2-17-2074-s001.xlsx-Table_S12-Unnamed_9

Paper: PMC10552891
